Paper: PMC8356387
Gene lists read by software from the paper's tables and supplementary files (Rummagene). Names were converted to human gene symbols, whatever the organism studied; row order is not kept.

Column: 13073_2021_941_MOESM5_ESM.xlsx-Sheet1-Top_20_snRNA-seq_enriched_genes_ordered_by_fold_change_of_percentage_of_detection_compared_to_scRNA-seq
Caption: biotypes of the genes detected in the snRNA-seq dataset with a significantly higher (> 1.**5**)  Additional file 5. List of top 20 snRNA-seq enriched genes ordered by fold change of percentage of detection (upper table) or percentage of detection (lower table) compared to scRNA-seq
Genes (33): AQP1, COL1A1, DST, FLNA, MCM9, C3, GRM4, ABCC8, CACNA1C, PNISR, PNN, RTL10, ZNF785, NPIPB5, MAPKBP1, MEIS2, SPTB, MCF2L2, COL1A2, DDX17, N4BP2L2, SPTBN1, COL3A1, ZNF460, HAP1, BACH2, HOOK2, GLP1R, SNAP91, DPH1, CFTR, L3MBTL1, ERO1B
